Paper: PMC7769899
Source: Rummagene, which extracts columns of genes from supplementary tables. Genes are given as human symbols even where the study used another organism, and not in the table's order.

Column: v1.xml-Table_1-Gene
Genes (12): CCL8 CD163 C3 IL9 EBI3 CCL24 OSM TNFRSF17 ITGAL APOBEC3G CXCL8 IL15
